Paper: PMC6363229 (part 6 of 9)
Source: Rummagene, which extracts columns of genes from supplementary tables. Genes are given as human symbols even where the study used another organism, and not in the table's order.

Column: pone.0211773.s006.xlsx-Table_S6a-Unnamed_286
Genes (5): CARS2, CNTFR, EFS, KLHL29, SLC39A14

Column: pone.0211773.s006.xlsx-Table_S6a-Unnamed_287
Genes (6): ACSS2, EXOSC5, HR, MRPL24, RPS19, SLC39A8

Column: pone.0211773.s006.xlsx-Table_S6a-Unnamed_289
Genes (5): COA5, IQGAP1, PHYHD1, SKAP2, SLC38A2

Column: pone.0211773.s006.xlsx-Table_S6a-Unnamed_290
Genes (6): EXOSC7, GRHL1, HIF1A, MTHFD2L, PHPT1, ZMAT5

Column: pone.0211773.s006.xlsx-Table_S6a-Unnamed_292
Genes (6): ADH5, BLNK, CCR2, GSS, HACD4, SPSB2

Column: pone.0211773.s006.xlsx-Table_S6a-Unnamed_293
Genes (5): GK5, HACD4, MRTO4, RAPGEF5, SHROOM3

Column: pone.0211773.s006.xlsx-Table_S6a-Unnamed_294
Genes (5): CAPN3, DPP10, FGFBP1, SCIMP, TSPAN11

Column: pone.0211773.s006.xlsx-Table_S6a-Unnamed_295
Genes (6): ADCY6, AFF4, ATP5F1D, CDC42EP4, CTDSP1, RAB31

Column: pone.0211773.s006.xlsx-Table_S6a-Unnamed_296
Genes (6): ALOX5, ESR1, HOMER2, LGMN, SHROOM1, UBXN11

Column: pone.0211773.s006.xlsx-Table_S6a-Unnamed_297
Genes (6): CTSK, GNG12, GPR68, MINDY1, PHPT1, SPDEF

Column: pone.0211773.s006.xlsx-Table_S6a-Unnamed_298
Genes (6): CLDN8, DDAH1, ERO1A, LPIN1, SDF4, SLC37A2

Column: pone.0211773.s006.xlsx-Table_S6a-Unnamed_299
Genes (6): DYNLL2, MMAB, NAPRT, PLS3, POLR3K, RAB26

Column: pone.0211773.s006.xlsx-Table_S6a-Unnamed_301
Genes (6): ALAD, HACD4, JOSD2, MRAS, PBX1, RHPN2

Column: pone.0211773.s006.xlsx-Table_S6a-Unnamed_303
Genes (5): ACCS, CDK10, PROM2, PRXL2B, VNN1

Column: pone.0211773.s006.xlsx-Table_S6a-Unnamed_304
Genes (6): CYP2S1, DOCK4, GADD45G, PKIB, RAB8B, SLC23A2

Column: pone.0211773.s006.xlsx-Table_S6a-Unnamed_305
Genes (5): C2CD4D, DNASE1L2, FCER2, ISOC1, PRPSAP1

Column: pone.0211773.s006.xlsx-Table_S6a-Unnamed_306
Genes (5): ADCY6, PICK1, PPP1R16A, TAL1, TMEM80

Column: pone.0211773.s006.xlsx-Table_S6a-Unnamed_307
Genes (5): MTAP, RASSF4, S100A14, TFAP2C, UGCG

Column: pone.0211773.s006.xlsx-Table_S6a-Unnamed_308
Genes (6): ADSS1, EBNA1BP2, GNAT1, RAMP2, SYNJ2, TRAPPC4

Column: pone.0211773.s006.xlsx-Table_S6a-Unnamed_310
Genes (6): DMP1, DPYD, JOSD2, PAQR8, STK31, TCAF1

Column: pone.0211773.s006.xlsx-Table_S6a-Unnamed_311
Genes (5): BLOC1S6, CCL5, PMVK, SGK1, VNN1

Column: pone.0211773.s006.xlsx-Table_S6a-Unnamed_312
Genes (5): ATP2B4, BCAR1, KCNK5, RAB31, RAB8B

Column: pone.0211773.s006.xlsx-Table_S6a-Unnamed_313
Genes (5): AHNAK, HSD17B7, IRAK1, SPIC, TOM1L1

Column: pone.0211773.s006.xlsx-Table_S6b-Unnamed_8
Genes (45): ADGRE3, ALCAM, B3GAT3, B9D2, BICDL2, C1QBP, CCL22, CCL4, CDC25A, CDC42EP1, CMTM8, FSCN1, GABARAPL1, GMCL1, GNAT2, GPX3, HSPB6, IL20RA, KAT2B, KDM5A, KHDRBS3, LBP, LIN7C, LPO, MAGI1, MAPK13, MEGF9, MICALL2, MRPS5, MYO5B, NFIL3, NHSL2, PBX1, PCBP4, RAB8B, RASGRF1, SAE1, SEMA4D, SGK1, SLC1A1, SLC28A1, SP3, STAU1, STEAP4, TXNRD2

Column: pone.0211773.s006.xlsx-Table_S6b-Unnamed_9
Genes (52): ADAM19, ANGPTL4, BHLHE40, CAPZA2, CCL22, CDC25A, CDC42EP1, CITED4, ELN, ESRP1, GABARAPL1, GPR84, GPX3, GRB7, H1-10, HAPLN3, HNRNPK, HSPB6, IL20RA, KDM4A, KLHL21, LPO, LTC4S, MAGI1, MAPK12, MAPK13, MEGF9, MS4A3, MSH2, MYO5A, NIPAL2, NRG1, NXT1, PBX1, PCBP4, PLXNC1, PRSS22, RAB15, SEMA7A, SERPING1, SHROOM1, SLC1A1, SLC28A1, SLC44A2, SP3, STEAP4, STX11, TAF9B, TIMP3, TSPYL1, UBAP1, VAV2

Column: pone.0211773.s006.xlsx-Table_S6b-Unnamed_10
Genes (56): ABCG2, ABHD2, ADAM19, ALCAM, ANGPTL4, ARC, ARPC5L, CCNJ, CDC42EP1, CMTM7, CYLD, DAB2, DDAH2, E2F3, EDNRB, ELN, FSCN1, GABARAPL1, GATA3, GPRC5B, HNRNPK, IL1RAP, IL20RA, JUP, KAT2B, KLHL21, LIMS2, MAPK13, MEGF9, MICALL2, MMP9, MRPS5, MUC20, MYO1G, MYO5B, NRG1, NTHL1, P3H3, PCBP4, PLXNC1, PRDX1, RAB15, RAC3, RASGRF1, RASL11B, RBP4, SCNN1D, SEMA3C, SLC1A1, SLC2A8, SLC44A2, SP3, SPRR3, STEAP4, STX1B, UNC13B

Column: pone.0211773.s006.xlsx-Table_S6b-Unnamed_11
Genes (53): ABCG2, ADGRE3, AVIL, BNC2, CCL17, CCL4, CCNJ, CDC25A, CDC42EP1, CERT1, CITED4, CMTM8, CNOT2, CYB561, DYNLT1, EFHD1, ELN, FSCN1, GABARAPL1, GAS6, GNG8, GPR4, GPR84, GPX3, HNRNPK, HSPH1, IL20RA, IL2RA, LAMB3, MAPK13, MAPK8IP1, MEGF9, MICALL2, NHSL2, NRG1, PARD3, PCBP4, RAB13, RAB8B, RAC3, RUVBL1, SHROOM4, SLC2A8, STEAP4, TACSTD2, TAOK1, TGFBR3, TINAGL1, TXNRD2, UBAP1, UGCG, UNC13B, ZAP70

Column: pone.0211773.s006.xlsx-Table_S6b-Unnamed_12
Genes (54): ABCG2, ACSL4, APOE, ARC, B3GAT3, BST1, CCL2, CCL4, CDC42, CELSR2, CNOT2, CPTP, CRYAB, CYB561, DYNLT3, ELN, EPB41L1, ERBB2, FGG, GATA3, GMCL1, GPR4, GPX3, GTF2B, H1-10, IL2RA, IL7R, KAT2B, KLHL21, LAMB3, LTC4S, MAPK13, MRPS5, MTMR7, NXT1, PCBP4, PRKCB, RAB13, RAB8B, RAP1B, RPS20, SCNN1D, SHROOM3, SLC25A33, SMARCD1, SPRR3, STX2, TACSTD2, TSPYL1, TXNRD2, UBAP1, VCAN, VPS54, YES1

Column: pone.0211773.s006.xlsx-Table_S6b-Unnamed_13
Genes (61): ACADS, AKAP13, AMOTL1, ARC, AZGP1, CCL22, CCS, CDC42EP1, CDK5, CERT1, CES2, CITED4, CMTM8, COX4I2, CREB1, CTTN, EFHD1, EPB41L4A, ERBB2, GAS6, GCK, GMCL1, GNAO1, GOSR1, GPR84, H1-10, HNRNPK, IL2RA, KAT6B, MCF2L2, MICALL2, MRPS5, MYO5B, NDRG4, NOS2, OXSR1, P3H3, PCBP4, PIK3CG, PRKCB, PTGER4, QKI, RAB13, REM2, RPS15, SCNN1G, SDC2, SHROOM4, SKIL, SLAMF6, SLC28A1, STX11, STX1B, STX7, TAF9B, TEC, TIMP1, TIMP3, TINAGL1, TRIB1, UGCG

Column: pone.0211773.s006.xlsx-Table_S6b-Unnamed_14
Genes (54): ACSL4, ADGRE3, AGAP2, APOE, CAPZA2, CASP4, CASS4, CAVIN1, CCL2, CCL4, CCL8, CD48, CELSR2, CENPC, CITED4, CNOT2, CYB561, FGG, GLYR1, GMCL1, GNAT2, GOSR1, GPR4, HNRNPK, IL2RA, KAT2B, KCNK1, KLHL21, LDLR, MAP3K8, MICALL2, MMP9, MRPL41, MYO5B, NIPAL2, NXT1, PCBP4, PDLIM1, PLXNC1, PPP1CA, PRKCB, PRRC2C, RAB8B, RASL11B, RUVBL1, SLC38A3, SLC6A12, TAOK1, TNFSF15, TSPYL1, TXNRD2, UBAP1, VAC14, VCAN

Column: pone.0211773.s006.xlsx-Table_S6b-Unnamed_15
Genes (48): ABCD4, AGAP2, ALCAM, ARID5B, ATF1, ATP11B, B3GAT3, BLVRB, BOP1, BTBD3, CASP4, CASS4, CCNI, CERT1, CORO6, CXCR4, DDAH2, DMPK, ERBB2, FBLIM1, GABARAPL1, GNAT2, GPCPD1, GPR4, HSPA1B, IL1RAP, KLHL21, LPO, LTB4R, MAPK12, MAPK13, MAPK8, MRPL11, MYO5B, NLGN3, NR2F6, PTGER4, RAB13, RAC3, RAP1B, RHOU, RNF144B, SCNN1G, SLC38A3, TAF9B, TIMP1, TXNRD3, ZDHHC2

Column: pone.0211773.s006.xlsx-Table_S6b-Unnamed_16
Genes (51): ABCG2, ACADS, ALCAM, ANGPTL4, B3GAT3, CCL22, CDC42, CDK5, CMTM8, COX4I2, CREB1, DYNLT1, EBI3, EFHD1, FSCN1, GADD45B, GMCL1, GNG8, GPX3, GSS, GTF2B, KCNK1, KLHL21, LAMP2, LDLR, LPAR5, LYN, MAPK4, NOS2, NR3C2, NRG1, PLAU, PLXNC1, POLR2A, PPP1R12A, PTHLH, SCNN1G, SEC31A, SF3B1, SLC28A1, SLC2A8, SLC34A2, SLC38A3, TAPBPL, TEC, TM4SF18, TSPYL1, TUBB6, UBAP1, WAPL, ZFHX3

Column: pone.0211773.s006.xlsx-Table_S6b-Unnamed_17
Genes (52): ABCA6, ACADS, APOE, AQP9, ARC, B3GAT3, CAPZA2, CCL20, CCL22, CCL4, CD37, CLIP1, CPTP, ESR1, FSCN1, GABARAPL1, GALM, GPR4, GPR65, GPR84, H1-10, HHATL, IL20RA, IL2RA, KCTD7, KHDRBS3, LAMB3, LITAF, MAGI1, MAPK12, MAPK8, MRPL40, MRPL46, MRPS5, NDRG4, NEK11, NXT1, PPP1R12A, PRMT6, PRPF38B, PUM2, QSOX1, RAP1B, RHOU, SEC31A, SLA, SLAMF6, SLC38A3, SLC6A12, TIMP3, TNFSF9, ZFR

Column: pone.0211773.s006.xlsx-Table_S6b-Unnamed_18
Genes (53): ABCG1, ACADS, AGT, AQP3, CCL22, CCL24, CCL4, CCR7, CITED4, CNOT2, COX4I2, CSRP1, CXCR4, CYFIP2, DYNLT1, DYNLT3, EPC2, FOLR2, GPCPD1, HHATL, IL22RA2, INTS6, ITGA9, ITM2C, KDM3A, KDM3B, KHDRBS3, KRAS, MAGI1, MAP3K8, MICALL2, MUC20, MYLIP, MYO5B, NFAT5, NLGN3, NXT1, PDCD4, PROM1, RAB25, REM2, RHOH, RPS28, RUNX2, SCNN1D, SEMA4D, SLAMF6, SLC25A19, TAF9B, TAOK1, TUBB6, UBAP1, ZDHHC2

Column: pone.0211773.s006.xlsx-Table_S6b-Unnamed_19
Genes (52): ABCG2, APOE, ARC, ARID5B, ATF1, ATP2B1, BTBD3, CCL5, CD48, CDH16, CES2, CNOT2, CRYAB, DYNLT3, E2F3, FSCN1, GALM, GAS6, GMCL1, GPR65, GTF2B, H1-0, IL1R1, IL2RA, KLHL21, LGR4, MCF2L2, MICALL2, MSL2, MYO5B, MYRFL, NLGN3, NME3, NMUR2, NTHL1, OLFML3, PLXNA1, PLXNC1, POR, PRPF38B, PTHLH, QKI, RHOH, RPS15, RYR1, SLC38A3, SLC46A3, TAOK1, TM4SF1, TNFAIP3, TPPP3, UBAP1

Column: pone.0211773.s006.xlsx-Table_S6b-Unnamed_20
Genes (50): ABCG1, ABCG2, ACTR3, ANGPTL4, APOE, ARC, ATP11B, B3GAT3, CASP4, CBLC, CCL17, CCL8, CD55, CYB561, DDAH2, DMPK, DYNLT1, FAM20C, GAB3, GCFC2, GOSR1, GPR65, GPR84, GSS, H1-0, ITGA8, ITPR1, KCTD7, KHDRBS3, MAGED2, MAPK13, MAPK6, MRPL41, MS4A7, MYO5B, MYRFL, PDLIM1, POLR2A, PRKG2, PTHLH, RAB25, RAC3, RUVBL1, RYR1, SERPINB5, SLC25A19, SLC34A2, SMARCD1, STX7, TAF9B

Column: pone.0211773.s006.xlsx-Table_S6b-Unnamed_21
Genes (47): ABCG2, ACADS, ACVR1B, ALCAM, APOE, ARID5B, ATP2B1, BCL2L11, BIRC2, DLG3, EFHD1, GCFC2, GCK, GOSR1, GSS, HNRNPH2, HSPB6, IL20RA, IL22RA2, IL2RA, INTS6, IRF6, IRS1, KDM3B, LAMP2, LBP, MAPK13, MRPL40, MXD3, NR2F6, NTHL1, NUP155, P3H3, PIM1, PLXNA1, PPP1R15B, RAB25, RAC3, SDC2, SLC25A16, SLC28A1, SLC34A2, SLC8B1, SMARCD1, TBC1D4, TFAP2A, TIMP1

Column: pone.0211773.s006.xlsx-Table_S6b-Unnamed_22
Genes (51): ABCG2, ADGRG3, AP1S1, AZGP1, CAMSAP3, CAPZA1, CCL4, CCL8, CCRL2, CORO6, CPD, CTTN, CYB561, DLG3, DMPK, DYNLT3, E2F3, EHF, ERBB2, GNAT2, GPR4, GSS, HSPB6, IL22RA2, KAT6B, KCNN4, KDM3B, KDM4A, KHDRBS3, LBP, LTB4R, MICALL2, MRPL11, NOS2, NXT1, PELI1, PIM1, PTGER2, PTGS2, RAB25, RBM22, RHOH, RUNX2, SLC1A1, SLC46A3, TBC1D4, TM4SF18, TNFSF15, TNS1, UBAP1, VAC14

Column: pone.0211773.s006.xlsx-Table_S6b-Unnamed_23
Genes (48): ABCA6, ABCG2, ALCAM, ANGPTL4, APOE, ARID5B, ATP6V1C2, CAPZA2, CAVIN1, CBLC, CCL2, CCL22, CCL24, CCR7, CSNK1G3, DDAH2, DMPK, FSCN1, GCK, GOSR1, HAPLN3, IFNAR2, INTS6, IRX5, KHDRBS3, LDLR, LGR4, LTA, MAN1A2, MAP4K5, NMI, OSM, PSTPIP2, RHOD, RPS15, RUVBL1, SCNN1A, SEC31A, SLAMF6, SLC28A3, SMARCD1, STX7, TAF9B, TAOK1, UBAP1, UBR1, UQCRQ, VAV2

Column: pone.0211773.s006.xlsx-Table_S6b-Unnamed_24
Genes (48): ABCG2, ATP6V1C2, AVIL, BOP1, CCL5, CD48, CLDN7, CNOT2, CSNK1G3, DMPK, DUSP23, EPB41L1, ERBB2, FSCN1, GALM, GCK, GNAT2, GPRC5C, GPX3, GRPEL1, GSS, GTF2B, HHATL, IL17REL, IL2RA, IL7R, LYPD8, MAPK6, MAPK8IP1, MRPL28, NEK11, NTHL1, PARD3, PIK3CG, PRKCB, PROM1, PUM2, RAC3, RNGTT, SIX5, SLC13A3, SLC1A1, SLC34A2, STAT3, TBC1D4, TEAD1, VPS54, YES1

Column: pone.0211773.s006.xlsx-Table_S6b-Unnamed_25
Genes (45): ACSL4, APOE, ARHGEF2, ATP2C2, B9D2, CAMSAP3, CD300LB, CDK5, CORO6, CREB1, CTTN, CXCR4, DNASE2, EPHB3, GNAO1, GPR183, GSS, KLHL8, LCK, LPO, MAP3K8, MAPK12, MUC20, NLGN3, PIM1, PPP1R12A, PRKCB, PTGER2, PTGS2, PUM2, RAB11FIP2, RAB25, RBP4, RHOH, RHOU, SKIL, SLC13A3, SLC27A6, SLC2A4RG, SLC34A2, STAP2, SYT17, TRIB1, TUBB4B, ZDHHC2

Column: pone.0211773.s006.xlsx-Table_S6b-Unnamed_26
Genes (41): ABCA6, ABCG2, ARC, ARPC5L, CCDC186, CCL24, CLTC, CRYAB, CSNK1G3, DDAH2, DUSP23, EPHB3, ESR1, GCK, GFER, KDM4A, KLHL8, LAMB3, LGR4, LTA, MCOLN3, NME3, OXSR1, PDLIM1, PTGS2, RAB25, RAB8B, RAC3, RHOG, RHOH, RPS29, RYR1, SCNN1A, SEMA4D, SKIL, SMUG1, STX11, TAOK1, VAC14, VPS13D, VPS54

Column: pone.0211773.s006.xlsx-Table_S6b-Unnamed_27
Genes (54): ADAM19, ADGRE3, AKAP13, ARC, ATP11B, CCL17, CCL4, CDC42, CDK5, CYLD, DNASE2, EPB41L4A, EPHB3, ERBB2, EXOSC4, FSCN1, GCK, GPR84, GPX3, HIF1A, HOOK2, IL10RA, IL2RA, ITPR1, KDM4A, LAMTOR2, MAP3K8, MAPK13, MRPL11, PAK4, PIM1, PLAU, PLEKHB2, PLXNC1, PPBP, PRKG2, PTHLH, QSOX1, RAP1A, RNGTT, SF3B1, SH3BGRL2, SLC25A16, SLC27A6, SLC2A8, SLC35A5, SLC6A12, SMARCD1, TBC1D4, TRPV2, UBAP1, VEGFA, VPS54, ZDHHC2

Column: pone.0211773.s006.xlsx-Table_S6b-Unnamed_28
Genes (47): ABCD4, APOE, ATP9A, B4GALT5, CAMSAP3, CCL4, CD37, CDC42, CELSR2, COX18, CREB1, DAB2, DTYMK, EPC2, ESPNL, GOSR1, GSS, HIF1A, IFNAR2, IGFBP4, KHDRBS3, LAMB3, MAPK8, MXD3, NDRG4, NR3C1, PLA2G7, PPP1R15B, PRKCB, PRPF38B, PSEN1, PTGS2, QSOX1, RAB11FIP2, RAB3D, RAC2, RAC3, RIT1, RNF2, STOML2, TEC, TMF1, TNF, TNFAIP3, TSPAN2, TUBB6, UBAP1

Column: pone.0211773.s006.xlsx-Table_S6b-Unnamed_29
Genes (54): ABHD2, ACSS2, ALCAM, AP1S1, ARID5B, BOP1, CAPZA2, CASP4, CCL2, CCR7, CCRL2, CLIP1, CPB2, CREB1, CRTC3, CSRP1, CYFIP2, DLG3, DMPK, DUSP23, EBI3, ETNK1, EXOSC4, FSCN1, GPR183, GTPBP1, HIF1A, IFNAR2, IL17REL, LPO, MEGF9, MYL9, NCR1, NOSTRIN, PACSIN3, PHGDH, PLEKHB1, QSOX1, RAB8B, RPS20, RPS28, RYR1, SKIL, SLAMF6, SLC25A16, SLC60A1, SLC6A12, TAOK1, TMEM131, TPPP3, TRAPPC5, TSPAN15, UCK2, ZDHHC2

Column: pone.0211773.s006.xlsx-Table_S6b-Unnamed_30
Genes (46): ADAM19, APOE, CCL20, CCL22, CD55, CDK5, CELSR2, COX4I2, CRTC3, DENND4A, EPB41L1, EPC2, EPS15, GCFC2, GOSR1, GPR183, GPR4, GPRC5C, GSS, GTPBP1, IFI6, IFNAR2, IRF6, KIF5B, MAPK13, MS4A8, MYRFL, NME3, NMUR2, NXT1, PDCD4, PIM1, PLXNA1, POLR2A, PPP1R15B, PTGER4, PXN, RHOH, RPS15, SCFD2, SLC25A33, SLC30A2, SNAPC1, STX7, SYT17, TAGLN

Column: pone.0211773.s006.xlsx-Table_S6b-Unnamed_31
Genes (45): ABCG2, B4GALT5, BOP1, CAPZA1, CORO6, CSPG4, CTSW, FSCN1, GATA3, GNAO1, HAPLN3, HHATL, IL12RB1, INTS6, IRX5, JUP, KDM3B, LAMB3, LMNB1, MAPK13, MYO5A, MYRFL, NIPAL4, NLGN3, NR3C2, OXSR1, PTHLH, PUM2, RAB34, RAB3D, RAC2, RAP1B, RND1, SEC31A, SLC25A19, SLC28A3, SLC38A3, SLC60A1, TAOK1, TFAP2A, TMF1, TRIB1, TRPM7, UCK2, ZFYVE16

Column: pone.0211773.s006.xlsx-Table_S6b-Unnamed_32
Genes (45): ACTR3, ARHGEF6, BCL2A1, CCL17, CCL2, CLDN7, CSNK1G3, CYLD, DLG3, DMPK, EPB41L4A, ETNK1, F3, FARP1, FGR, FOLR2, GADD45B, GCFC2, GNG8, GTF2B, IFI6, IL10RA, IL1R1, ITM2C, KCNK1, KIFC1, MT-ND1, MYRFL, NFAT5, PATJ, PHGDH, PLEK, PLXNC1, PPP1CA, RAB8B, RAPH1, RRAD, SEMA7A, SLC25A16, SLC28A3, SLC46A3, TEAD1, TUBB6, UBAP1, VAC14

Column: pone.0211773.s006.xlsx-Table_S6b-Unnamed_33
Genes (44): AMOTL1, APOE, ATF1, BIRC2, CBLL1, CCL20, CCL22, CCRL2, CCS, CDH16, CYLD, DNAJC13, FBLIM1, GPR4, HLF, HSPBP1, IL2RA, KAT6B, KDM3B, LIN7C, MAPK13, MAPK8, MYLIP, MYO1G, NLGN3, NOS2, P2RY14, PELI1, PHF12, PIM1, RAB15, RAC3, RHOH, RHPN2, SELENOK, SF3B1, SLC2A6, SLC34A2, SLC38A3, TMEM184C, UBAP1, UCK2, VPS54, YES1

Column: pone.0211773.s006.xlsx-Table_S6b-Unnamed_34
Genes (48): AGER, B9D1, BIRC2, BLZF1, CASP4, CD300LB, CES2, CMTM8, CTTN, DLG3, DNLZ, EHF, FAM20C, FCAR, GADD45B, GBE1, GNG8, HHATL, HSPB1, IFNAR2, INTS6, IVNS1ABP, KAT6B, KDM3A, KDM3B, MRPL28, MSL2, MT-CO1, NEK11, NUP155, OLFM4, PSMG3, PTGDS, PYGB, RAB15, RHOD, RHOH, RNF144B, RUVBL1, SF3B1, SLC25A16, SLC25A19, SLC34A2, SSH2, TACC3, TEC, TUBA4A, VEGFA

Column: pone.0211773.s006.xlsx-Table_S6b-Unnamed_35
Genes (46): ADAM19, AKAP13, ATP2C2, ATP9A, AVIL, BCL2A1, CCL16, CCL22, CCL8, CXCR4, DMPK, DUSP23, EBI3, ENPP3, GFER, GOLGA7, GRPEL1, IFNAR2, KAT6A, MAGI1, MAP3K8, MAPK4, MRPL11, MRPL28, MS4A8, MUC20, NECAP1, NF1, NRAS, POLR2A, RAB8B, RUVBL1, SCNN1A, SESN2, SLC25A19, SMARCD1, SPIRE2, SSH2, TIMP3, TNFSF9, TNS1, TRPM7, UBAP1, WNT11, ZDHHC2, ZSWIM5

Column: pone.0211773.s006.xlsx-Table_S6b-Unnamed_36
Genes (48): ABCG2, ABHD8, APOE, ARPC5L, AXL, BIRC2, CAPZA2, CCL2, CCL22, CCL24, CCNL1, GNAT2, GPRC5B, GTPBP1, IL10RA, IRF6, ITGA9, LTB4R, MAPK8IP1, MRPL40, MS4A7, OLFM4, OLFML3, P2RY14, PCBP1, PHGDH, POLR2A, PPP1CA, PROX1, RAB25, RAB3D, RAB5B, RHOU, RPS20, RUVBL1, SCN1B, SDCBP, SEMA4D, SLC25A19, SLC25A21, SLC2A6, SLC34A2, SLC38A2, SYT17, TEAD1, TRAPPC5, UBE2G1, VPS54

Column: pone.0211773.s006.xlsx-Table_S6b-Unnamed_37
Genes (43): ABCG2, ACTR3, APOE, ATP5F1D, CASS4, CCL4, CD37, CDK5, COX4I2, CYB561, DIRAS3, ERBB2, ESPNL, ESRP1, F3, GNAT2, IFNAR2, LAMB3, LTA, MAP3K8, MSN, NMI, P2RY14, PHF1, PHGDH, PLXNA1, PPBP, PPP1R12A, RAB25, RETN, RNF144B, RNF2, SCN4B, SLC1A1, SLC25A37, SLC28A3, SLC34A2, SLC8A1, TBC1D4, TMF1, VAV3, VILL, ZC3H12A

Column: pone.0211773.s006.xlsx-Table_S6b-Unnamed_38
Genes (45): ABCA6, CCR7, CD48, CYLD, DYNLT1, EEA1, EPHB3, FBLIM1, GCK, GNAO1, HACD2, HHATL, HIP1R, IRX5, KRAS, LTA, MAP3K8, MAP4K5, MAPK12, MLPH, NDRG4, NXT1, PACSIN3, PAIP2, PDLIM1, PIK3CA, PPARD, PPP1CA, PPP1R12A, PPP1R15B, PROM1, RAB25, RAB8B, RHOG, RPS28, SCN1B, SCNN1A, SKIL, SLC25A37, SLC2A8, SMARCD1, TBC1D4, TEAD1, TRIB1, UBE2G1

Column: pone.0211773.s006.xlsx-Table_S6b-Unnamed_39
Genes (43): ABCA6, ADGRG3, APOE, CAPZA2, CCL2, CCR7, CDC42, DYNLT1, ELF5, EPB41L1, HACD2, HES4, IFNAR2, MAPK12, MT-CO3, NAMPT, NOS2, PHGDH, PPP1R12A, PRMT6, PTGER4, RAB25, RAB8B, RPS15, RPS29, RUNX2, SEC31A, SEMA3C, SHISA4, SIX5, SKIL, SLC27A6, STARD10, TM4SF5, TNFSF15, TNS1, TRAF1, TRAPPC5, TUBB6, UBE2G1, UCK2, YES1, ZAP70

Column: pone.0211773.s006.xlsx-Table_S6b-Unnamed_40
Genes (42): ANGPTL4, ARC, ATP11B, ATP2C2, AXL, CASS4, CH25H, CLIP1, COX4I2, CREB1, DSTN, DYNLT3, ENPP3, EPB41L1, FGR, GBE1, GCFC2, GNAT2, HSPBP1, KIFC1, MAOA, MS4A14, MXD1, NFAT5, NLGN3, PLXNA1, POLR2G, PPBP, PTHLH, RAB15, RAP1B, RAP2C, RHOG, RHOH, RICTOR, SGK1, SLC25A37, TAOK1, TBC1D4, TMEM184C, TNFSF9, VPS54

Column: pone.0211773.s006.xlsx-Table_S6b-Unnamed_41
Genes (43): AXL, CCL17, CYLD, DIXDC1, DTYMK, DYNLT3, EPC2, FSCN1, GBE1, GNAI3, GOLGA7, HACD2, ITPR2, KAT6B, KCNK5, KDM3A, MAPK12, MRPL41, MRPL46, NUMB, PIAS2, PLEKHB2, PLXNA1, RAB11FIP2, RAB13, RAB25, RAB3D, RAB8B, RBM22, RHOU, RILPL2, RPS29, SCNN1A, SLC25A16, SLC46A3, TAGLN, TAPBPL, TBC1D4, TRAPPC5, TRIB1, VEGFA, VPS54, WIPF2

Column: pone.0211773.s006.xlsx-Table_S6b-Unnamed_42
Genes (41): ABCG2, APOE, CAMSAP3, CDC42, CSNK1G3, CYP27B1, DLG3, DNLZ, DTYMK, DYNLT3, GABRR1, GPR65, GPT, HIF1A, IL2RA, INTS6, LAT, MAPK13, MAPK4, MYRFL, NUP155, PACSIN3, PLXNA1, PLXNC1, POLR2G, PYGB, RAB8B, RHOH, RHOU, RPS6, SCNN1A, SERPINB5, SLC2A4RG, STAP2, STAT3, TAPT1, TBC1D4, TFAP2A, TRPV2, VEGFC, VPS54

Column: pone.0211773.s006.xlsx-Table_S6b-Unnamed_43
Genes (47): ABCA6, ABCG1, ABCG2, ADGRG5, ATP6V1A, ATP9A, CCL5, CCR2, CREB1, CRTC3, CSRP1, CYP51A1, ETNK1, FSCN1, GCK, GOSR1, GTF2B, HOOK2, IL2RA, IL4R, IMPG2, IRS1, KDM3A, MAPK8IP1, MRPL11, PAK2, PLXNC1, PPARD, PRKCD, PRRC2C, PXN, RAB15, RAB3D, RNF144B, RPS28, SLAMF6, SLC38A2, SLC38A3, SLC7A4, SMARCD1, SPNS3, STX10, SWT1, TMOD4, VCAN, VPS54, ZAP70

Column: pone.0211773.s006.xlsx-Table_S6b-Unnamed_44
Genes (46): ATP6V1A, BOP1, COX4I2, CRYAB, CYB561, DMPK, EPB41L4A, ESPNL, FGD4, GPX3, HIF1A, HOOK2, IFNAR2, INHBA, IRX3, ITPR1, KCNK5, KLHL8, LAMB3, MAP3K8, NDEL1, NFIB, NLGN3, NUP155, OSCAR, OSM, PDE4B, PHGDH, PIAS2, RAB13, RAB34, RAB8B, RAC3, RHOH, RND1, RNF144B, RPS15, SLC36A4, SLC60A1, TGFBR3, TNF, TPPP3, TRMT61A, UBAP1, VAV1, VPS54

Column: pone.0211773.s006.xlsx-Table_S6b-Unnamed_45
Genes (45): ABCG1, AP5B1, APOE, CASP4, CCL2, CCL22, CREB1, CRTC3, DMPK, DTYMK, GAB3, GCK, GFER, GPR68, HSPA1B, IFI6, IFNAR2, ITPR1, ITPR2, KLHL8, MAP3K1, MAPK13, MAPK8, MSL2, MT-ND5, NFAT5, NR2C1, PDLIM1, PPARD, PTHLH, RAB11FIP2, RAB34, RHOU, RILPL2, RUVBL1, SCNN1A, SEMA7A, SERPINE1, SLC7A4, SSH2, STX11, TARS1, TBC1D8, VPS54, YIPF4

Column: pone.0211773.s006.xlsx-Table_S6b-Unnamed_46
Genes (40): ACVR1B, ATF1, AVIL, AXL, BST1, BTBD3, CCL20, CCR7, CDC42, CLTB, CRTC3, CTSW, DNLZ, EPB41L4A, GABRR1, HES7, HIF1A, KDM3B, MAPK6, MRPL41, NME3, OXSR1, PDLIM1, POLR2A, PTGDS, RHOH, RNF144B, RPS28, RPS6, SCLY, SDC2, SKIL, SLC29A1, SLC5A1, STXBP3, TAOK3, VAC14, WBP2, WIPF2, ZNF444

Column: pone.0211773.s006.xlsx-Table_S6b-Unnamed_47
Genes (36): ABCG2, AGAP2, ATP11B, CES2, CMTM6, COX4I2, DAB2IP, EHF, ELOVL5, ETNK1, GABRR1, GRPEL1, IFI6, IL22RA2, IRX1, LYN, MRPS2, MT-CO1, NLGN3, NR2C1, NUP155, NXT2, PCBP2, PHGDH, PXK, RRAD, SDCBP, SELENOK, STX7, TAOK1, TFAP2A, TIMP3, TUBB6, VDR, WBP2, ZNF444

Column: pone.0211773.s006.xlsx-Table_S6b-Unnamed_48
Genes (38): ADGRG3, ARID5B, ARPC5L, ASB11, BOP1, CAPZA1, CCL16, CCL17, CREB1, CYP27B1, DMPK, EEA1, ERBB2, GADD45B, GNAT2, GNG8, GPT2, IL12RB1, INTS6, ITPR2, LIMS2, MAOA, NMUR2, NR2C1, OLFML3, PLXNA1, PYGB, RAB11FIP2, RAB21, RPS19, RXFP4, RYR1, SHROOM1, SLC23A2, STK38L, TFAP2A, TNFSF15, VEGFA

Column: pone.0211773.s006.xlsx-Table_S6b-Unnamed_49
Genes (36): ADAM19, ADRB1, APOE, ATF1, CASS4, CCL22, CCRL2, CD48, CLEC3B, DIXDC1, DYNLT1, GABRR1, GNAO1, GRPEL1, IL2RA, INTS6, KLHL8, MIA3, MYL9, NDUFS6, NME3, PHGDH, PPP1R12A, RAB5B, RAC3, RPS15, SAMSN1, SMARCB1, SPNS3, STX1B, SYT17, TARS1, TFB1M, TRAPPC5, VCAN, VIPR1

Column: pone.0211773.s006.xlsx-Table_S6b-Unnamed_50
Genes (43): ABCG1, ACTR3, ALCAM, ATP6V1C2, BCL2A1, CADPS2, CBLC, CDC42EP4, COX4I2, CREB1, CTTN, DAB2, DNAJC13, DNASE2, GALNS, GPR4, GPR84, HACD4, HHATL, HLF, ITPR1, LGR4, MAPK12, MRPL11, MT-ND5, NOS2, NR2C1, RAB11FIP2, RAB34, RAP1B, RETN, RHOH, RHPN2, RPS6, RYR1, SF3B1, SLC36A4, STK17B, TMEM33, UBL7, UNC13B, VEGFA, WNT11

Column: pone.0211773.s006.xlsx-Table_S6b-Unnamed_51
Genes (38): AAK1, BDH1, BHLHE40, CDC42EP4, CREB1, CYP51A1, DDAH1, ESR1, GABRR1, GNG8, IL10RA, NDUFS6, NF1, NXT1, PACSIN3, PLA2G7, POLR2F, PREX1, PRKCE, PYGB, RAB15, RAC2, RNF144B, SIX5, SLC28A3, SLC4A9, SLC6A12, STK38L, STX1B, SYT17, TAOK1, TNFSF15, TNFSF9, TRAPPC5, TUBB2A, UBE2G1, VAC14, VEGFC

Column: pone.0211773.s006.xlsx-Table_S6b-Unnamed_52
Genes (36): ANGPTL4, ARID5B, ARPC5L, CCL2, CSNK1G3, CSRP1, DNASE2, EHF, GFER, GPNMB, GTF2B, HOMER2, IFI6, ITPR1, MAP4K5, NFAT5, NLGN3, PCBP1, PLXNA1, PPBP, PPP1R15B, PROX1, RAB15, RAB8B, RAC3, SLC25A16, SLC34A2, SLC39A11, STK10, TFAP2A, TIMP3, TNS1, TRMT61A, TSPAN17, VDR, YIPF5

Column: pone.0211773.s006.xlsx-Table_S6b-Unnamed_53
Genes (40): ABHD2, AP1S1, AVIL, CCDC102A, CDC42EP4, CH25H, CTTN, CXCR4, DLG3, DMPK, DNASE2, EPHB3, FABP3, GAS6, GNAO1, GPR4, HACD4, HLF, IL2RA, KCND1, LTB4R, MRPL41, MUC20, MYO5A, NFAT5, PLPP2, PMM1, POLR2G, RAB8B, RPS20, SDCBP, SHROOM4, SLC25A16, SLC34A2, SNRPD2, TBC1D8, TMED3, TNF, TPPP3, YIPF4

Column: pone.0211773.s006.xlsx-Table_S6b-Unnamed_54
Genes (39): ALOX5, ARC, ATF1, ATP9A, BIRC2, CD48, CLIC1, CLPP, DMPK, DNLZ, EBI3, GNAQ, GPX3, HIP1R, HNRNPH3, KCNK1, KLHL8, PCBP1, PDE4B, PLP2, PTGER2, RAB25, RAB3D, RAB8B, RAC2, RPS6, SCLY, SF3B1, SH3PXD2B, SLC25A21, SLC4A9, SYT17, TARS1, TBPL1, TSPOAP1, VCAN, VDR, VPS13D, ZFYVE16

Column: pone.0211773.s006.xlsx-Table_S6b-Unnamed_55
Genes (37): ABCD4, ADGRE1, ATP9A, CCL22, CDC42, DLG3, DTYMK, DYNLT3, ETV6, FGG, HIP1R, HLF, KAT6A, KIFC1, LAMB3, LYPD8, MRPL46, NXT2, PIGR, PLEKHB1, PPP1CC, PPP1R15B, PRMT6, PYGB, RBM22, RHOG, RHOH, RPS9, RXFP4, SERPINE1, SH3BGRL2, SLC16A6, SLC25A37, STX11, TBC1D4, TBCD, TRAPPC5

Column: pone.0211773.s006.xlsx-Table_S6b-Unnamed_56
Genes (40): ABCG2, BLZF1, CAMK1G, CBL, CLIP1, CLTC, EHF, EPHB3, FSCN1, GOSR1, GPR4, HIF1A, HLF, HSPA1B, IL1RAP, LPO, MAPK8, MATK, MRPL28, NCR1, NDUFS6, NME3, NOS2, PELI1, PLEKHB1, PRKCE, PRPF8, RAB13, RAB25, RAB8B, RNF144B, RNF2, SCNN1D, SEMA3C, SIX5, SLC35A5, TAOK1, TEAD1, TRAF3, TRIB1

Column: pone.0211773.s006.xlsx-Table_S6b-Unnamed_57
Genes (36): AFF4, ALCAM, AMOTL1, APOE, AVIL, CAMSAP3, CASS4, CDC42, CES2, CSNK1G3, ELF5, EPB41L1, EPC2, GOSR1, HIF1A, KCND1, MSH2, MYO1G, NUP155, OLFM4, OXSR1, PAK4, PHIP, PIK3CG, RAB13, RAB31, RASL11B, RHOH, SEC31A, TBC1D4, TIMP3, TRMT10C, TSPAN2, VEGFA, YIPF5, ZNF444

Column: pone.0211773.s006.xlsx-Table_S6b-Unnamed_58
Genes (36): ABCA6, ARHGAP15, BOP1, CAMSAP3, CDC42, CH25H, CLIP1, CNTFR, CYP27A1, EHF, GALNS, GCK, GPR65, HSPBP1, HSPH1, KIFC1, MAOA, MAPK13, MRPL11, NAMPT, NDUFS6, PDLIM1, PMM1, PPP1CA, RHOU, ROCK1, SCNN1D, STX6, TINAGL1, TMOD4, VDR, VEGFA, VEGFC, WIPF2, YES1, ZNF444

Column: pone.0211773.s006.xlsx-Table_S6b-Unnamed_59
Genes (36): ACOT8, ADRB1, AQP9, ARID5B, BATF3, ERBB2, FASN, GPT2, HAPLN3, HES2, HES4, KAT6A, KDM3A, MAP3K8, MAPK6, NOS2, P2RX6, PACSIN3, PCBP1, PHF1, PHGDH, PHIP, PICALM, PXK, RAB15, RAB3D, RICTOR, RPS15, RRP8, RXFP4, SESN2, TIMP1, TRIB1, TSPYL4, UBE2G1, VPS54

Column: pone.0211773.s006.xlsx-Table_S6b-Unnamed_60
Genes (31): ADRB1, ARHGEF6, BTBD3, CASS4, CCL22, CCR7, CLPP, CPD, CSNK1G3, FARP1, GABARAPL1, GNAO1, GNG8, GRPEL1, IGF2R, ITPR1, KLHL8, LLGL2, MLPH, MRPS26, OXSR1, PYGB, RHOD, RPS6, SELENOK, SKIL, SLC27A6, SLU7, STOML2, TBC1D8, ZAP70

Column: pone.0211773.s006.xlsx-Table_S6b-Unnamed_61
Genes (38): CCR7, CLTC, CREB1, CRELD1, DIXDC1, DNASE2, DPYD, EHF, FRMD7, GPR183, GPR84, HSPBP1, IFNAR2, MAPK8IP1, MXD1, NFAT5, NME3, PHACTR2, PRKCD, RAB11FIP2, RHOH, RHPN2, RPS19, SEC31A, SLA, SLC25A19, SLC25A37, SLC2A4RG, SLC34A2, SLC38A3, SMARCD1, STX11, STX7, SWT1, TRMT61A, TUBB4B, UQCRQ, VAC14

Column: pone.0211773.s006.xlsx-Table_S6b-Unnamed_62
Genes (36): ADGRG3, ARID5B, CCL5, CDC42, CORO2A, CPT1B, DDAH1, HHATL, HIF1A, IFI6, IL10RA, IL20RB, IL2RA, KDM3A, KIFC1, KLHL8, LLGL2, MXD1, NLGN3, PACSIN3, PIK3CG, POLR2F, PROM1, PTHLH, PUM1, RAB8B, RHOH, RPS29, RPS6, SLC25A16, STAT3, TAOK1, TBC1D4, TIMP1, TPM2, UNC13B

Column: pone.0211773.s006.xlsx-Table_S6b-Unnamed_63
Genes (31): ACSL4, ARPC5L, BMPR2, BNIPL, CAMSAP3, CAPZA1, CCL2, CH25H, CRTC3, DLG3, GPD1, GPR183, GRTP1, LIMS2, LYN, MDM2, MRPL41, NFAT5, NFIB, NUP98, P2RX6, PLRG1, PRMT6, PYGB, RAB15, RAB8B, SCNN1A, SLC16A6, SLC25A16, SLC34A2, TRIB1

Column: pone.0211773.s006.xlsx-Table_S6b-Unnamed_64
Genes (29): ATP2C2, B4GALNT3, DLG3, E2F2, EPHB3, FGD2, GADD45B, GPR183, GPR65, GRPEL1, GTF2A1, HNRNPH2, HSPB1, IFRD2, IL10RA, INTS6, MAP3K8, MS4A3, NBN, NFIB, OXSR1, RAB13, RAB21, RAB3D, RAB8B, RASA2, RYR1, UBQLN1, VIPR1

Column: pone.0211773.s006.xlsx-Table_S6b-Unnamed_65
Genes (34): ABCA13, ABHD8, ATF1, BCL2A1, BST1, CBL, CCL20, COX4I2, CRELD1, CSNK1G3, CYFIP2, EPG5, EXOSC4, GNAO1, GPR4, IL2RA, IRS1, KCTD12, MAPK4, MSH2, MT-ND4, OXSR1, PAK4, PATJ, PIK3R6, RHOH, SDCBP, SF3B1, SF3B5, STK17B, STX2, TACC3, VAV3, VPS54

Column: pone.0211773.s006.xlsx-Table_S6b-Unnamed_66
Genes (35): ARPC5L, ATP2B1, ATP2C2, BNIP3, CCL24, CD37, CDC42, CELSR2, CHAF1A, CLPP, DNAJC13, EGR1, EHHADH, F3, HOMER2, HSPBP1, KIF5B, KLHL8, MED13, MRPL11, NCOA2, PTGER4, PYGB, RAB8B, RAC3, RHOU, RICTOR, SKIL, SLC1A1, SLC39A3, SSH2, TAOK1, TFAP2C, TGFBR1, ZNF444

Column: pone.0211773.s006.xlsx-Table_S6b-Unnamed_67
Genes (33): ATP11B, BATF3, CCL17, CCL20, CTTN, CYFIP2, EPB41L1, EPC2, GPAT3, IFI6, IL17REL, IL1RAP, KDM3A, MAPK4, MAPK6, MSL2, NME3, PIGR, PLEK, POLR2B, PRMT6, PSMB10, RAB13, RAB34, RHOH, SCFD2, SEMA4D, SLC16A12, STX10, STX7, SWT1, TACC3, TIMP3

Column: pone.0211773.s006.xlsx-Table_S6b-Unnamed_68
Genes (32): AAK1, APOE, ARID5B, BCAP31, BIRC2, CCL5, EXOSC4, FBLIM1, GNAO1, IL1R2, IL22RA2, LPO, MAP2K5, MAPK13, MCM2, MRPL11, NMUR2, NOSTRIN, PICALM, PYGB, RAB15, RAB21, RHOU, SCNN1A, SECISBP2L, SH3BP4, SH3PXD2B, SLC6A12, SLC7A4, SSH2, TRAPPC5, WBP2

Column: pone.0211773.s006.xlsx-Table_S6b-Unnamed_69
Genes (33): ABCG1, ASB11, ATP5MC1, BATF3, BCL2A1, CCDC186, CH25H, CHAF1A, COX4I2, CPT1B, DMPK, EPC2, IFNAR1, IL2RA, KAT6A, KCNK1, LITAF, LTA, NFIB, PIK3CG, RAB13, RAB15, RAB31, RAP1A, RHPN2, SELL, SOS2, TMOD4, TNFAIP3, TPPP3, TSPAN15, YIF1B, ZSWIM5

Column: pone.0211773.s006.xlsx-Table_S6b-Unnamed_70
Genes (33): ACOX2, ACSL4, ANXA3, ATP11B, ATP6V1C1, CCL8, CLDN3, DNLZ, EPB41L4A, GNAI3, GPR65, HOOK2, LTB4R, MAPK13, NCR1, PDIA4, PELI1, POLD2, POLR2G, RAB25, RHOH, RHOU, RNF144B, RYR1, SLA, SLC25A19, SLC30A2, SMARCB1, SYNJ1, TBC1D8, TMCO2, TSPYL4, WIPF2

Column: pone.0211773.s006.xlsx-Table_S6b-Unnamed_71
Genes (31): ADA, AGAP2, ARID4B, ATP6V0E1, ATP9A, CD53, CYP27A1, ELF5, ESPNL, GTF2B, IFNGR1, LCP2, MAPK8IP1, MT-CO1, P2RX6, PPP1R15B, PRKAA1, PRKG2, PRPF19, RAB11FIP2, RAB5B, RAB8B, RBBP8NL, RIT1, RPS6, SGK1, SKIL, TLE5, TRAF1, TRAPPC5, UBE2D1

Column: pone.0211773.s006.xlsx-Table_S6b-Unnamed_72
Genes (28): ACOT8, ADGRG3, AQP9, ARFGEF1, DDAH1, DLG3, FASN, GAB3, IFNAR2, MAP4K4, MSL2, NMUR2, PFKP, RAB18, RAP1B, RPS29, RYR1, SCNN1A, SDCBP, SLC5A1, TBC1D4, TBPL1, TFAP2A, TNFAIP3, TRAPPC5, TRMT61A, UBE2G1, WLS

Column: pone.0211773.s006.xlsx-Table_S6b-Unnamed_73
Genes (33): ACOX2, ASB11, BLZF1, CCL8, CCR5, CCRL2, CENPC, COX4I2, DMPK, DOCK11, EOGT, GADD45B, GOLGA7, GPAM, HIP1R, MAGI1, NFIB, NMUR2, PACSIN3, PIK3R5, PLXNC1, POLR2K, PREX1, RHOD, RILPL2, RPS6, SLC20A1, STK17B, TNFSF15, TNFSF9, TPPP3, VPS28, WBP2

Column: pone.0211773.s006.xlsx-Table_S6b-Unnamed_74
Genes (34): ANXA3, APOE, ATP9A, AXL, CADPS2, CCL22, CES2, CLTB, CLTC, COMMD1, DAB2IP, GPAT3, GPR4, GPR65, IMPG2, MAP3K8, MAPK6, NFAT5, NTMT1, NXT1, OLFM4, PHF1, PPP1CA, PTAFR, PTGER4, RASAL1, SAMSN1, SLC60A1, SNAPC1, STK17B, STX10, TARS1, TBC1D9, ZFR

Column: pone.0211773.s006.xlsx-Table_S6b-Unnamed_75
Genes (33): ABCG1, AQP3, ARHGAP15, ARID4B, ATP11B, ATP5F1D, AXL, CBLC, CCL24, CCL8, CHMP4A, DCTPP1, DNLZ, EYA3, HLF, IRS1, KDM5A, MAP4K5, NME3, NMI, P2RX6, PCBP1, PHF12, PRKCZ, PTGER4, RAB15, RAC2, RHPN2, SLC25A16, SLC25A19, SLC27A6, TMEM184C, VILL

Column: pone.0211773.s006.xlsx-Table_S6b-Unnamed_76
Genes (29): ALCAM, ATF1, CCR2, CHAF1A, DPYD, EYA3, FBLIM1, IGF2R, IL7R, LAMB3, MAOA, MIA3, NDUFS6, NUP155, P2RY12, PDLIM1, PLXNA1, POLR2G, PXK, RAB13, RASA2, RCOR3, RPS28, SLC25A16, SLC34A2, SYT17, TRMT10C, ZAP70, ZFY

Column: pone.0211773.s006.xlsx-Table_S6b-Unnamed_77
Genes (31): ADRB1, ATP6V1C2, CCL5, CELSR2, CLTB, CSNK1A1, DLG3, ELMO3, FGG, HES7, HHATL, IRX3, LTC4S, MAPK8, NFAT5, PLEKHF1, PXK, RAB5A, RHOH, RNF2, SDC2, SEC31A, SEMA7A, SLC16A12, TBC1D9, TMF1, TNKS, TRAPPC5, VPS13D, ZFYVE16, ZNF444

Column: pone.0211773.s006.xlsx-Table_S6b-Unnamed_78
Genes (30): ADA, BIRC2, CCR7, CLPP, CSNK1G3, DDAH1, DHX8, DLG3, GPAM, GPR183, HIPK3, HSD17B10, IFI6, IL2RA, JUP, KIFC1, LTB4R, MRPL46, PAN3, PHGDH, PPARD, PPP2R3C, PSEN2, RAB31, RHOU, TFAP2A, TNKS, TP53RK, VAV1, YTHDC1

Column: pone.0211773.s006.xlsx-Table_S6b-Unnamed_79
Genes (28): ANGPTL4, AP1B1, ARID5B, BNIPL, CDC42EP4, CHSY1, COX4I2, CSNK1G3, EHF, GNAI3, GPD1, LAMB3, MT-ND4, MXD1, NCOA2, NRAS, POLR2F, PSMG3, PTGER2, RAB8B, RBM22, SMPDL3A, ST3GAL6, TIMP3, TINAGL1, TLE3, TRIB1, ZNHIT1
